Source: Rummagene, which extracts columns of genes from supplementary tables. Genes are given as human symbols even where the study used another organism, and not in the table's order.

Genes (9): CCR6 CD27 CD38 CD4 CXCR3 CXCR5 IL7R KLRB1 PTGDR2
Column: ALL-80-3438-s001.docx-1-Marker_antibody

Paper: PMC12666747
